Paper: PMC11255296
Source: Rummagene, which extracts columns of genes from supplementary tables. Genes are given as human symbols even where the study used another organism, and not in the table's order.

Column: 41467_2024_49993_MOESM5_ESM.xlsx-NCOG_pLoF_assoc_stats-Supplementary_Data_2_Detailed_association_results_of_the_pLoF_CNVs_with_uRPL_risk
Genes (116): A2ML1 ABCA6 ACSM2B ADAMTS2 ADGRG5 AMPD3 ANTXRL APBA1 BRCA1 C9orf153 CDC16 CDH11 CDK11B CEL CES2 CFHR4 CHRNA7 CLCNKB CLTCL1 CSMD1 CTNNA3 CWH43 CYFIP1 CYP2A6 CYP2D6 CYP4F2 DGCR6 DHRS4L2 DRC1 EVPLL FANCD2 FLG FUT2 GLB1L2 GLB1L3 GOLPH3 GYPA GYPB IMMP2L IRAK2 KCTD5 KRT34 LMLN LRRC69 MALL MGAM MICA MUC17 MUC20 NAALAD2 NINJ2 NIPA1 NIPA2 NTF4 OR2AP1 OR2J2 OR4C5 OR4K1 OR51A2 OR51A4 OR52E8 PARS2 PCDHA10 PCDHA9 PCDHB10 PCDHGA10 PCDHGB6 PKN2 POGZ POLR1E POMZP3 PRDM10 PRKN PSG1 PSG4 PSG5 PSG6 RHCE RHD RNASE3 SEL1L2 SELENBP1 SERHL2 SLC18A1 SLC2A14 SLC2A3 SLC35E2B SMR3A STIL STON1 STON1-GTF2A1L SULT1A1 SULT2A1 SUMF1 SYCE1 TBC1D23 TCN1 TEX10 TEX26 TMEM231 TMEM50A TOP3B TPD52L1 TRIM17 TRIM59 TRPM5 TTC4 TUBGCP5 ULK4 UPK3B YWHAE ZNF468 ZNF610 ZNF862 ZNF880 ZNF92
